Paper: PMC11505627
Gene lists read by software from the paper's tables and supplementary files (Rummagene). Names were converted to human gene symbols, whatever the organism studied; row order is not kept.

Column: antioxidants-13-01233.nxml-Table_2-Fractions_and_Standards
Genes (6): ATP5PF, F2, F3, F5, F7, F8
